Paper: PMC4394510
Gene lists read by software from the paper's tables and supplementary files (Rummagene). Names were converted to human gene symbols, whatever the organism studied; row order is not kept.

Column: ijms-16-05864.nxml--Gene_Name
Caption: Cedar Creek, TX, USA. The designations and sequences of PCR primers are described in **Table 6**  Primers and sizes of amplicons in real-time PCRER-αER-βPR-ABPR-BATAD2C10ORF48C18ORF25C6ORF32CAMK-aCDKN2BCKS2DK434CFOXM1HAS2HNLFID1KIAA0924MTBMYBL1PIN1PIR51PLK4RASEF
Genes (13): ATAD2, CDKN2B, CKS2, FOXM1, HAS2, ID1, MYBL1, NCAPG2, PIN1, PLK4, RAD51AP1, RASEF, TMED4
